Source: Rummagene, which extracts columns of genes from supplementary tables. Genes are given as human symbols even where the study used another organism, and not in the table's order.

Genes (18): DPM2 GPAA1 PGAP2 PIGA PIGB PIGC PIGF PIGK PIGL PIGN PIGP PIGQ PIGS PIGT PIGV PIGX PIGY PIGZ
Column: fcell-09-720536.nxml--Unnamed_1
Caption: 2003. A direct comparison of homologous key enzymes in selected organisms is provided in **Table 1**  List of proteins involved in the GPI biosynthesis pathwayNamePIG-APIG-CPIG-HPIG-PPIG-QPIG-YDPM2PIG-LPIG-WPIG-MPIG-XPIG-VPIG-NPIG-BPIG-OPIG-FPIG-GPIG-ZPGAP2PIG-KGAA1PIG-SPIG-TPIG-U

Paper: PMC8591177
